Paper: PMC12071450
Source: Rummagene, which extracts columns of genes from supplementary tables. Genes are given as human symbols even where the study used another organism, and not in the table's order.

Column: ijms-26-04190.nxml-Table_3-Abbreviation
Genes (14): MBP, CD81, PLP1, MAG, GFAP, PDGFRA, CD63, GALC, CNP, HSPA1A, MOG, VIM, CD9, NES
